Paper: PMC11386469
Gene lists read by software from the paper's tables and supplementary files (Rummagene). Names were converted to human gene symbols, whatever the organism studied; row order is not kept.

Column: pbio.3002755.s002.xlsx-Sheet1-Gene_Name
Genes (6): ERICH3 TNNI3K CRYZ SLC44A5 TYW3 LHX8
